Source: Rummagene, which extracts columns of genes from supplementary tables. Genes are given as human symbols even where the study used another organism, and not in the table's order.

Genes (9): MMP1, MMP9, MMP10, MMP11, MMP14, MMP12, MMP13, MMP3, MMP7
Column: nihms705874.nxml--Gene
Caption: tumor compared to normal tissue and that are highly associated with certain cancers in **Table 1**  Cancer expression association analysis for selected members of the MMP family. The threshold used for this study (Cancer/Normal) was p-value <0.001 and fold change >10. Gene rank percentile < 1% (top 1%). The differential expression analysis of MMP genes was calculated by Oncomine using a two-sided Student’s t-test and multiple testing correctionMMP1MMP3MMP7MMP9MMP10MMP11MMP12MMP13MMP14

Paper: PMC4498798
